Source: Rummagene, which extracts columns of genes from supplementary tables. Genes are given as human symbols even where the study used another organism, and not in the table's order.

Genes (343): ARHGEF11, LGALS1, PRR29, BCL2L2-PABPN1, KCNN4, PER2, RCC1L, ARLN, GFOD2, YIF1B, SCEL, CCL20, CMPK1, MARCKS, RNF24, PCDHA4, SCRN3, CHODL, PSMC5, AMOTL1, SLC44A5, EIF4B, CKM, NT5DC4, DBNDD1, IFIT3, MNDA, DCAF6, LGALS9, ACOT7, FAHD1, MAEA, MRPL57, RSAD2, ABCA2, CDCA4, NRG1, CDC50B, GEMIN6, NCK1, ORMDL3, ENY2, CFAP418, SELENOH, TMEM70, POSTN, HNRNPF, PBDC1, ZNF804A, BRD8, NDFIP1, FBL, PTGS2, XRCC3, MTCL2, TXNDC11, BCL2L12, CSTB, RTTN, SC5D, APBB2, RPL24, RBM47, BUD23, RNF14, PPL, PCDHA1, DNMT1, YWHAE, ECI1, ARHGAP32, SELENON, DGAT2, CGN, FRMD6, POLE, POP5, PTGR1, MBD3, TRIM22, CKS2, SLC7A6, PABPN1, LAMP3, ADRM1, SIVA1, PCDHA9, BSG, PECAM1, ERCC6, C4orf33, PPDPF, TSC22D2, TPI1, RNASE1, SYT11, FBXO39, HMGN2, SCN8A, DDX60, HIC1, UBA2, MYPOP, OTUD3, GINS1, TICRR, ZNF276, MTLN, MPC2, DKK1, IRF2, RAB11B, MANF, IRF1, GLOD4, NUSAP1, PIK3CG, RPS6KA4, MPP3, HDAC1, PARN, PYHIN1, INTS7, EIF3B, WNT7B, HOXA6, TIMM13, SH3RF1, GNA15, MFAP5, THBD, ROBO1, MRM3, ARK2C, COL1A2, MAL2, AGPAT5, FKBP8, TLE3, HJURP, WDR62, TFDP1, NUDCD2, COL12A1, NIP7, ISY1-RAB43, SUOX, GFM1, SAMD9, NUP85, PROCR, ABCB1, LRR1, CCDC152, BCAP29, TNFRSF21, API5, AURKB, PSMB9, ERG, CXCR4, NHSL1, ARHGEF19, TRMT10C, LY6E, CCND1, NES, KDR, IQGAP3, TRAPPC5, CHD1L, GLCE, OVCA2, C2CD5, HIGD1A, TMEM143, RMND5A, NOVA2, HES1, SLC25A6, FOS, SLC75A1, SNRNP25, TRIM5, UQCR11, DAPP1, PHF20L1, MS4A15, UBE2N, BOLA3, FRRS1, KLF16, DYNLT3, DNMT3B, RBM14, SNRPD3, ARMCX3, RFWD3, ICAM2, MYO19, TBC1D4, KIF18A, SERPINA4, CELF2, C9, EMC10, TET2, SHROOM4, VKORC1L1, PHF2, HMGN5, KLHL41, PYGM, ADAMTSL1, ZNF331, SHMT1, RUFY1, PTTG1, RALA, GRPEL1, PCDHA13, RANGAP1, MED10, WSB2, ATP1B3, RRBP1, ALKBH5, TAGLN, OSTM1, KMT2B, LGMN, LAMC1, RIGI, TUBE1, ATP6V0A1, FABP5, PIN1, QSER1, LAPTM5, CSNK1G3, SNAPC1, SBF2, ZNHIT6, CMBL, ACSF2, PDGFC, CNN2, MTHFD1, MLLT11, TAF4, ALDH1A3, DYNC1I2, CFAP97, NPC2, TENM3, NDE1, UBE2E1, HLA-E, CHD3, RFC3, MRPL52, AHNAK, DKK3, PABIR1, UBE2Z, GNB1L, PCDHA7, UTP4, TNFSF13B, TNIP1, SPMIP4, MZT2B, PCDHA8, PHF19, PPP2R1B, ZNF622, WDR70, PAPPA, CTBP1, PCDHA2, IFNL3, SPTBN2, MAP2K7, NCAPH2, TSLIG3B, GABRG1, LRRC4, FERMT1, PLEKHO1, RPS19BP1, DOCK5, PPFIBP1, MYBL2, CDC25A, FOXRED2, UBA5, NCAPH, SDS, CPA4, PCDHAC2, PPP1R14C, SELENOP, POLR2E, RNF4, CCNF, SP100, EXOSC2, TMEM65, TMEM87B, MRPS16, NDUFAF4, TRRAP, BKGD, KDM2B, IFNB1, METRN, PCDHA6, PTPRJ, PCDHA5, EIF4EBP1, HAUS2, PHKB, SPOP, MEAK7, TCEAL9, MIEN1, TRIM28, FBXW10, IFNL2, SLCO4A1, CRTC3, RAET1L, NUP93, MCAM, KRT34, CAD, PDXDC1, PARVB, MAMDC2, MCM2, MCM10, CENPW, CASP1
Column: jvi.00469-25-s0002.xlsx-Tab_1-Unnamed_0

Genes (348): PTGR1, DYNLT3, FBXO39, NCAPH, NCK1, RBM47, MNDA, COL1A2, HIGD1A, RBM14, FOS, NDE1, UBA2, RNF4, HOXA6, PPFIBP1, LGMN, IRF1, ICAM2, RNF24, TXNDC11, MS4A15, NUSAP1, FKBP8, MBD3, COL12A1, TRIM28, PCDHA5, QSER1, ZNF331, RIGI, IFNL3, MCM2, NT5DC4, KDM2B, TRIM22, TLE3, FERMT1, MRPS16, ACSF2, MYBL2, RUFY1, FAHD1, MCM10, PCDHA4, API5, AURKB, SCN8A, MYO19, PTPRJ, MTCL2, OVCA2, MCAM, ALKBH5, ADAMTSL1, MAP2K7, BSG, SLC7A6, RMND5A, CDC50B, IFNB1, BCL2L12, PARN, SELENOP, TENM3, CFAP97, EIF3B, PTGS2, CRTC3, SLC75A1, UQCR11, TMEM87B, RCC1L, SHROOM4, TAGLN, C4orf33, HIC1, SAMD9, C9, HMGN5, WSB2, MAL2, METRN, CPA4, GLOD4, MARCKS, KLHL41, OTUD3, MFAP5, KIF18A, SLC25A6, VKORC1L1, ABCB1, RFC3, TIMM13, ARHGEF19, PCDHA9, AHNAK, SC5D, ENY2, EIF4B, CSNK1G3, TRAPPC5, PYHIN1, TRMT10C, CSTB, SPMIP4, PPL, ARMCX3, POSTN, DDX60, TNFRSF21, DBNDD1, APBB2, MTHFD1, NOVA2, PSMB9, AMOTL1, CKM, NIP7, TSC22D2, XRCC3, MZT2B, HDAC1, ROBO1, CMPK1, SLCO4A1, DOCK5, TMEM65, CCND1, TAF4, SELENON, ATP6V0A1, SERPINA4, CMBL, EMC10, GABRG1, DCAF6, ALDH1A3, CGN, RTTN, MAEA, DAPP1, PCDHA6, CDC25A, RPS6KA4, NHSL1, SPTBN2, PDGFC, ABCA2, CCDC152, PLEKHO1, NRG1, HJURP, PYGM, MANF, KLF16, GLCE, PRSS50, HMGN2, ARK2C, AGPAT5, POP5, HES1, WDR70, PPP1R14C, ORMDL3, RRBP1, ERCC6, GRPEL1, SNRNP25, TET2, KMT2B, MTLN, DNMT3B, LRRC4, CTBP1, HAUS2, ATP1B3, ZNF804A, NUP85, PCDHA13, FBL, BCL2L2-PABPN1, RAET1L, LAMP3, ERG, TRRAP, UBE2N, UTP4, HNRNPF, PPP2R1B, MT-ND1, IRF2, PIN1, IQGAP3, WDR62, LAPTM5, LGALS1, ARLN, SLC44A5, ISY1-RAB43, CFAP418, GNB1L, CNN2, ECI1, YIF1B, PDXDC1, PRR29, PARVB, UBE2Z, SCEL, TCEAL9, GINS1, MRM3, NUP93, CKS2, UBE2E1, MT-CYB, TSLIG3B, IFNL2, GFOD2, CCNF, NUDCD2, C2CD5, EXOSC2, DYNC1I2, WNT7B, RPS19BP1, RALA, RSAD2, MPC2, SHMT1, PHF19, BRD8, MRPL52, FOXRED2, POLR2E, TMEM70, PECAM1, THBD, ACOT7, OSTM1, NES, KDR, TPI1, NDFIP1, KCNN4, PCDHA8, TNIP1, RFWD3, EIF4EBP1, NCAPH2, ARHGEF11, PROCR, SELENOH, LY6E, TUBE1, LRR1, MLLT11, ADRM1, PCDHA7, MYPOP, SUOX, PAPPA, ZNF622, MEAK7, SIVA1, MRPL57, CXCR4, CDCA4, CENPW, DGAT2, IFIT3, PER2, FABP5, PHF20L1, TMEM143, BOLA3, BKGD, CHODL, TICRR, TNFSF13B, MED10, TFDP1, GEMIN6, SCRN3, PABIR1, BCAP29, PIK3CG, MIEN1, FBXW10, NPC2, PCDHAC2, BUD23, CASP1, PHF2, DKK1, GFM1, ARHGAP32, CELF2, PBDC1, CHD3, TRIM5, CAD, RPL24, KRT34, MPP3, UBA5, PHKB, MAMDC2, SYT11, HLA-E, RNASE1, POLE, INTS7, PABPN1, ZNF276, YWHAE, PCDHA2, CHD1L, PCDHA1, SPOP, PTTG1, NDUFAF4, SDS, SBF2, FRMD6, SNAPC1, DNMT1, PPDPF, TBC1D4, SNRPD3, RNF14, RAB11B, DKK3, SP100, PSMC5, MT-ATP6, RANGAP1, LAMC1, ZNHIT6, LGALS9, CCL20, SH3RF1, FRRS1, GNA15, MT-ATP8
Column: jvi.00469-25-s0002.xlsx-Tab_1-GENE

Genes (328): SCEL, MPP3, TBC1D4, SNRPD3, PECAM1, EIF4EBP1, MTLN, RNF4, SERPINA4, LGMN, ZNF331, PER2, MYPOP, CASP1, MS4A15, PCDHA4, DBNDD1, SCRN3, ALDH1A3, TENM3, CPA4, EMC10, ICAM2, DYNLT3, IQGAP3, TXNDC11, NPC2, UBE2Z, MANF, MYO19, CHODL, MCAM, UBE2N, RTTN, DKK1, SHROOM4, PBDC1, LRRC4, TFDP1, ERG, LAMC1, MCM2, FAHD1, QSER1, TMEM70, ARHGEF19, TRIM22, INTS7, GINS1, TMEM65, HMGN2, CSNK1G3, FBL, PSMB9, NDE1, TRMT10C, RPS19BP1, GLOD4, CDC25A, ERCC6, IFNL2, FERMT1, GABRG1, CELF2, ECI1, MRPL52, UBA2, SHMT1, DNMT3B, TSC22D2, RBM47, FBXW10, CSTB, NCAPH2, KLHL41, PCDHA8, COL1A2, PARN, ABCA2, PCDHA13, MRPS16, RIGI, PTPRJ, LAMP3, APBB2, POP5, PLEKHO1, OTUD3, MBD3, TRIM5, DNMT1, RMND5A, PROCR, TET2, YIF1B, SIVA1, AGPAT5, GLCE, PTGS2, CHD3, HAUS2, HDAC1, XRCC3, PHKB, WDR62, MARCKS, RUFY1, CENPW, GNA15, PHF20L1, PHF2, MZT2B, MEAK7, MFAP5, TPI1, RNASE1, NUP85, ALKBH5, TRRAP, CGN, NUP93, MAEA, SLC7A6, SCN8A, ADAMTSL1, CMPK1, SC5D, LRR1, SLCO4A1, GFOD2, SP100, IRF2, AHNAK, THBD, DYNC1I2, CKS2, MPC2, ARK2C, HOXA6, FOS, IRF1, TLE3, IFNL3, TSLIG3B, PABPN1, VKORC1L1, SELENON, PSMC5, PIK3CG, CTBP1, PAPPA, RAET1L, PPP2R1B, ATP6V0A1, CDC50B, DAPP1, TNIP1, DCAF6, CDCA4, NUSAP1, C2CD5, NIP7, RANGAP1, SLC44A5, BCAP29, SBF2, LY6E, MAL2, FRRS1, HNRNPF, PARVB, SH3RF1, PCDHA1, CNN2, LGALS9, KRT34, UBE2E1, PYHIN1, HES1, ZNF276, SLC25A6, TMEM143, RALA, CCNF, NOVA2, SDS, SAMD9, RFWD3, DDX60, SYT11, CAD, CMBL, PABIR1, RAB11B, CKM, NCK1, RPS6KA4, WSB2, BUD23, FBXO39, ARHGAP32, ABCB1, UQCR11, SUOX, BSG, POLE, ZNF622, RFC3, ACSF2, RPL24, FABP5, TAF4, OVCA2, AURKB, FKBP8, MAMDC2, TIMM13, PIN1, HIC1, PDXDC1, COL12A1, OSTM1, NDFIP1, RNF24, MAP2K7, ADRM1, POSTN, SNRNP25, IFNB1, IFIT3, UBA5, TNFRSF21, TMEM87B, WNT7B, CRTC3, PCDHAC2, CHD1L, NUDCD2, MED10, CXCR4, TRAPPC5, PPP1R14C, PTGR1, RSAD2, SNAPC1, YWHAE, KLF16, HJURP, LAPTM5, ORMDL3, PCDHA9, METRN, AMOTL1, PCDHA7, PCDHA6, EIF4B, MTCL2, ACOT7, NRG1, MYBL2, RNF14, DKK3, SPOP, PPL, KMT2B, SLC75A1, HMGN5, API5, MRPL57, RBM14, GNB1L, ZNF804A, PRSS50, BOLA3, KCNN4, NES, KIF18A, MIEN1, MLLT11, SELENOP, SPTBN2, MNDA, DGAT2, ARMCX3, FRMD6, NDUFAF4, TNFSF13B, FOXRED2, PCDHA5, TICRR, EIF3B, KDM2B, RRBP1, PTTG1, POLR2E, MTHFD1, PDGFC, DOCK5, ZNHIT6, BCL2L12, TUBE1, PPFIBP1, HLA-E, TRIM28, C9, NHSL1, ROBO1, PYGM, HIGD1A, TAGLN, NCAPH, BRD8, MCM10, CCND1, ATP1B3, PCDHA2, GRPEL1, WDR70, ARHGEF11, PHF19, LGALS1, CCL20, ENY2, EXOSC2, GFM1, GEMIN6, PPDPF, KDR
Column: jvi.00469-25-s0002.xlsx-Tab_2-Unnamed_1; jvi.00469-25-s0002.xlsx-Tab_3-Symbol; jvi.00469-25-s0002.xlsx-Tab_4-Symbol

Paper: PMC12172473
